Paper: PMC12882482
Source: Rummagene, which extracts columns of genes from supplementary tables. Genes are given as human symbols even where the study used another organism, and not in the table's order.

Column: 12964_2025_2649_MOESM14_ESM.xlsx-Selected_genes-SELECTED_GENES
Genes (19): RHOC, RHOF, RHOU, RAC2, RAC3, RHOV, RHOD, RAC1, RND3, RHOG, CDC42, RHOA, RHOBTB1, RHOQ, RND2, RND1, RHOB, RHOH, RHOJ

Column: 12964_2025_2649_MOESM14_ESM.xlsx-Selected_genes-Unnamed_1
Genes (50): ARHGAP10, TAGAP, SRGAP1, ARHGAP6, ARHGAP32, ARHGAP25, ARAP1, PIK3R1, IQGAP3, ARHGAP28, RALBP1, IQGAP2, ARHGAP30, ARHGAP33, ARHGAP17, FAM13B, SRGAP3, ARHGAP18, ARHGAP27, ARAP2, ARHGAP15, SH3BP1, ARHGAP44, IQGAP1, DEPDC1, STARD13, SRGAP2, ARHGAP26, ARHGAP24, ARHGAP23, DEPDC1B, ARHGAP22, CHN1, ARHGAP11A, SYDE1, ARHGAP21, GMIP, OPHN1, ARHGAP9, ARHGAP1, ARHGAP35, ARHGAP12, MYO9A, ARHGAP31, ARHGAP39, STARD8, RACGAP1, DLC1, ARHGAP4, SPATA13

Column: 12964_2025_2649_MOESM14_ESM.xlsx-Selected_genes-Unnamed_2
Genes (55): PLEKHG6, DOCK4, FARP2, PLEKHG2, PLEKHG5, FGD3, PARD3B, SOS1, DOCK3, PLEKHG1, ARHGEF11, ARHGEF39, ARHGEF4, ARHGEF40, DOCK1, TIAM1, DOCK9, MCF2L, ARHGEF28, OBSCN, PREX1, ARHGEF10L, DOCK7, VAV1, FGD6, ARHGEF37, ARHGEF12, ARHGEF38, TIAM2, ECT2, DOCK6, ARHGEF7, ALS2, DOCK11, DOCK2, ARHGEF3, FGD1, VAV3, DOCK8, ITSN1, PLEKHG4B, ARHGEF1, FGD2, ARHGEF16, FGD5, ARHGEF15, ARHGEF2, ARHGEF6, ARHGEF18, RAPGEF5, PARD6B, ARHGEF26, ARHGEF25, PARD6A, ITSN2

Column: 12964_2025_2649_MOESM14_ESM.xlsx-Selected_genes-Unnamed_4
Genes (25): CDC42EP5, CDC42SE1, PAK5, WIPF1, PAK6, CDC42BPA, PAK2, CDC42EP3, CDC42SE2, WAS, CDC42BPB, WASF1, VAMP3, LPAR5, CDC42EP2, PAK4, CDC42EP1, PAK3, CDC42EP4, CDC42BPG, ROCK2, LPAR6, WASL, PAK1, ROCK1

Column: 12964_2025_2649_MOESM16_ESM.xlsx-Pearson_correlation_data-KOCAK-Pearson_correlation_coefficient_among_genes_according_to_GSE45547_KOCAK
Genes (153): DOCK7, DOCK11, FAM13B, XIAP, ARHGEF26, CDC42, PAK4, ARHGAP22, WAS, ARAP2, CDC42EP2, PLEKHG5, LPAR5, ARHGAP5, RHOBTB1, ARHGEF6, TIAM1, SYDE1, FGD6, VAV3, PREX1, ARHGEF18, ARHGAP11A, PAK6, CDC42BPB, ARHGDIA, ARHGDIG, ALS2, ARHGAP1, PLEKHG1, PIK3R1, DEPDC1B, ARHGAP6, RHOV, ARHGEF39, DEPDC1, ARHGEF2, PLEKHG4B, RND1, DOCK9, ARHGEF7, OPHN1, RHOG, ARHGAP15, FGD1, TRIO, ARHGAP31, STARD13, CHN1, CDC42SE2, ARHGEF15, RHOC, RND2, TAGAP, ARHGAP26, ARHGEF1, ITSN2, MCF2L, RACGAP1, ARHGAP18, RAC3, ARHGAP4, RHOA, PLEKHG6, RHOB, ARHGAP10, WIPF1, ARHGAP12, RAPGEF5, PAK3, ARHGAP25, RHOBTB2, RHOQ, ARHGEF3, OBSCN, ROCK2, STARD8, RHOU, ARHGEF38, FGD3, CDC42SE1, CDC42EP5, RHOD, SRGAP3, ARHGAP30, CDC42EP3, ARHGEF12, DOCK6, AGAP4, FGD5, ARHGAP23, CDC42EP4, VAMP3, SH3BP1, ARAP1, SPATA13, ARHGEF10L, ARHGEF40, DOCK4, PAK5, PARD6B, PARD6A, RHOH, ARHGEF37, RND3, SRGAP2, ARHGDIB, DLC1, PAK1, PLEKHG2, ARHGEF11, ARHGAP27, DOCK2, MYO9A, ARHGEF16, ARHGEF25, PAK2, ARHGAP35, CDC42EP1, VAV1, GMIP, ARHGAP9, ECT2, ARHGAP44, TIAM2, FARP2, ARHGAP39, ARHGAP33, DOCK3, ARHGEF4, ITSN1, RHOJ, ARHGAP32, CDC42BPG, LIMK1, ARHGEF28, WASL, WASF1, ARHGAP21, SRGAP1, RHOF, LPAR6, ARHGAP28, ROCK1, PARD3B, FGD2, SOS1, ARHGAP17, CDC42BPA, DOCK1, RAC2, RAC1, DOCK8

Column: 12964_2025_2649_MOESM16_ESM.xlsx-Pearson_correlation_CLUSTERS-DATASET_GSE45547_KOCAK
Genes (59): ARHGAP22, ARHGEF12, ARHGEF11, DOCK3, DOCK11, ROCK2, MCF2L, SOS1, ARHGAP23, ARHGAP5, ARHGAP32, CDC42BPB, ARHGAP28, TIAM2, ITSN1, OPHN1, RHOU, RAC1, VAMP3, DOCK7, WASF1, ARHGEF2, ARHGEF7, RAPGEF5, PARD3, FGD6, PLEKHG5, DLC1, ARHGEF3, OBSCN, ARHGAP44, ARHGEF37, RHOQ, ARHGEF28, SPATA13, PAK2, ARHGAP21, XIAP, MYO9A, DOCK4, CDC42, ARHGAP12, CDC42SE2, PAK5, FARP2, ARHGEF10L, PAK3, ITSN2, FAM13B, DOCK9, RHOBTB1, CDC42BPA, WASL, ALS2, RALBP1, RND3, PIK3R1, SRGAP1, AGAP4

Column: 12964_2025_2649_MOESM16_ESM.xlsx-Pearson_correlation_CLUSTERS-Unnamed_1
Genes (56): ARHGAP10, WAS, PREX1, ARHGEF26, ARHGEF40, ARHGAP17, FGD2, ARHGAP24, FGD5, RHOA, FGD3, VAV3, ARHGAP31, PLEKHG2, STARD8, ARHGEF6, RHOJ, RHOG, DOCK2, LPAR5, STARD13, ARHGAP15, ARHGEF18, RHOD, WIPF1, CDC42EP2, DOCK1, DOCK6, PLEKHG1, RHOH, ARHGAP6, RHOB, RHOC, LPAR6, RND1, ARHGAP30, TAGAP, ARHGAP9, ARAP2, CDC42BPG, ARHGAP18, GMIP, ARHGEF1, CDC42SE1, ARHGAP25, RAC2, ARHGEF16, IQGAP2, ARAP1, ARHGDIB, ARHGAP4, ARHGAP1, SRGAP2, DOCK8, IQGAP1, VAV1

Column: 12964_2025_2649_MOESM16_ESM.xlsx-Pearson_correlation_CLUSTERS-Unnamed_2
Genes (12): PAK1, LIMK1, RND2, ARHGAP39, PAK6, CDC42EP4, RHOBTB2, RHOF, ARHGAP35, ARHGEF4, ARHGDIG, ARHGEF25

Column: 12964_2025_2649_MOESM16_ESM.xlsx-Pearson_correlation_CLUSTERS-Unnamed_3
Genes (21): ARHGEF39, ROCK1, SRGAP3, ARHGEF38, ARHGEF15, TRIO, PAK4, ARHGDIA, IQGAP3, SH3BP1, CDC42EP5, PARD6A, CDC42EP1, FGD1, SYDE1, ARHGAP33, RAC3, ARHGAP27, RHOV, PLEKHG6, TIAM1

Column: 12964_2025_2649_MOESM16_ESM.xlsx-Pearson_correlation_CLUSTERS-Unnamed_4
Genes (8): DEPDC1B, RACGAP1, ECT2, DEPDC1, ARHGAP11A, CDC42EP3, PLEKHG4B, PARD6B

Column: 12964_2025_2649_MOESM16_ESM.xlsx-Pearson_correlation_CLUSTERS-DATASET_GSE62564_SEQC
Genes (28): VAMP3, ARHGAP17, SPATA13, ARHGEF18, CDC42EP1, SYDE1, CDC42SE2, ARHGEF39, ARHGEF15, FGD2, AGAP4, DOCK11, PLEKHG2, ARAP1, ARHGEF1, GMIP, VAV3, ARHGEF38, FGD1, SH3BP1, ARHGAP1, TIAM1, WAS, CDC42BPG, PLEKHG6, ARHGAP12, ITSN2, CDC42SE1

Column: 12964_2025_2649_MOESM16_ESM.xlsx-Pearson_correlation_CLUSTERS-Unnamed_7
Genes (44): WASL, ITSN1, ARHGEF3, ARHGAP39, DOCK7, ARHGAP26, PAK4, XIAP, ARHGAP28, ARHGEF7, LIMK1, DOCK3, ARHGAP21, PAK3, RALBP1, FAM13B, ARHGAP23, RAPGEF5, CDC42BPA, FGD6, PAK1, DLC1, ARHGEF25, MCF2L, PLEKHG5, DOCK4, ARHGEF10L, CDC42EP4, SRGAP1, TIAM2, ARHGEF37, CDC42EP2, ARHGEF12, ARHGAP22, PAK2, ROCK2, ARHGEF11, ARHGAP32, OPHN1, CDC42BPB, MYO9A, FARP2, ALS2, SOS1

Column: 12964_2025_2649_MOESM16_ESM.xlsx-Pearson_correlation_CLUSTERS-Unnamed_8
Genes (35): ARHGAP31, ARHGAP30, ARHGEF6, STARD13, DOCK1, VAV1, ARHGAP18, WIPF1, ARHGAP4, ARHGAP25, ARHGEF40, FGD3, ARHGEF26, FGD5, PLEKHG1, DOCK2, ARHGAP9, ARHGDIB, STARD8, PAK6, DOCK8, LPAR6, ARHGEF16, IQGAP2, ARHGAP10, PREX1, IQGAP1, ARHGAP15, TAGAP, ARHGAP24, LPAR5, DOCK9, DOCK6, ARAP2, ARHGAP6

Column: 12964_2025_2649_MOESM16_ESM.xlsx-Pearson_correlation_CLUSTERS-Unnamed_9
Genes (24): IQGAP3, RND2, PARD6B, SRGAP3, RHOQ, CHN1, RND3, PARD3B, ARHGEF28, RAC1, SRGAP2, PARD6A, ARHGAP44, ROCK1, ARHGDIG, ARHGAP33, CDC42EP5, ARHGAP27, ARHGEF4, ARHGEF2, RHOU, WASF1, TRIO, PAK5

Column: 12964_2025_2649_MOESM16_ESM.xlsx-Pearson_correlation_CLUSTERS-Unnamed_10
Genes (21): RND1, CDC42, RHOC, ECT2, RHOH, ARHGAP11A, DEPDC1B, RACGAP1, RHOF, RHOD, CDC42EP3, RHOG, RHOB, RAC2, RAC3, PLEKHG4B, RHOA, RHOJ, RHOBTB1, RHOV, DEPDC1

Column: 12964_2025_2649_MOESM16_ESM.xlsx-Pearson_correlation_CLUSTERS-DATASET_TARGET
Genes (30): VAMP3, RAC1, DOCK1, ARAP1, ARHGEF26, PARD3B, STARD8, ARHGAP17, ARHGEF40, LPAR6, IQGAP2, ROCK1, DOCK11, CDC42, ARHGEF3, DOCK9, STARD13, RHOA, ITSN2, IQGAP1, ARHGAP18, RHOB, FGD5, RHOJ, SPATA13, CDC42SE1, ARHGAP1, ARHGAP10, RHOC, ARHGAP24

Column: 12964_2025_2649_MOESM16_ESM.xlsx-Pearson_correlation_CLUSTERS-Unnamed_13
Genes (33): RHOH, ARHGAP15, ARHGAP4, ARHGDIB, ARHGEF18, DOCK8, VAV1, RHOG, ARHGEF1, DOCK6, ARHGAP25, ARHGEF15, LPAR5, FGD3, ARHGEF6, GMIP, RHOF, FGD2, PREX1, CDC42SE2, ARHGAP30, SYDE1, WAS, TAGAP, RAC2, ARAP2, ARHGAP9, DOCK2, ARHGAP6, CDC42EP5, VAV3, WIPF1, CDC42EP1

Column: 12964_2025_2649_MOESM16_ESM.xlsx-Pearson_correlation_CLUSTERS-Unnamed_14
Genes (35): WASL, CDC42EP4, ARHGAP28, ITSN1, FGD6, ARHGEF12, ARHGAP21, RND2, FAM13B, MYO9A, RAPGEF5, PAK3, SRGAP1, CDC42BPB, XIAP, ARHGAP12, RND3, TIAM2, RHOQ, ALS2, PAK2, DLC1, PAK1, ROCK2, SOS1, ARHGAP35, RALBP1, OPHN1, CHN1, ARHGEF11, ARHGAP26, DOCK7, RHOBTB1, PIK3R1, DOCK4

Column: 12964_2025_2649_MOESM16_ESM.xlsx-Pearson_correlation_CLUSTERS-Unnamed_15
Genes (29): ARHGEF37, PLEKHG2, RAC3, ARHGAP44, PLEKHG6, SH3BP1, PARD6A, PLEKHG5, ARHGAP27, ARHGEF4, ARHGEF39, ARHGEF10L, ARHGEF2, LIMK1, FARP2, PAK4, RND1, ARHGEF38, RHOD, ARHGDIA, ARHGAP33, PARD6B, PAK6, DEPDC1B, ARHGEF16, CDC42BPG, OBSCN, CDC42EP2, ARHGDIG

Column: 12964_2025_2649_MOESM16_ESM.xlsx-Pearson_correlation_CLUSTERS-Unnamed_16
Genes (21): RHOU, WASF1, ARHGAP33, ARHGAP11A, CDC42EP3, TRIO, TIAM1, AGAP4, PAK5, PLEKHG4B, ARHGAP32, ARHGEF28, DEPDC1B, OBSCN, DEPDC1, IQGAP3, SRGAP3, ECT2, MCF2L, FGD1, ARHGEF25

Column: 12964_2025_2649_MOESM16_ESM.xlsx-WCGNA_modules-DATASET_GSE45547_KOCAK
Genes (13): SRGAP3, WASL, CDC42EP1, ROCK1, SH3BP1, TRIO, ARHGAP33, TIAM1, SYDE1, FGD1, ARHGEF15, ARHGAP27, CDC42EP5

Column: 12964_2025_2649_MOESM16_ESM.xlsx-WCGNA_modules-Unnamed_1
Genes (33): FGD6, DEPDC1B, RAPGEF5, MYO9A, DLC1, RACGAP1, ECT2, ARHGEF37, DEPDC1, MCF2L, ARHGAP22, ARHGAP21, ARHGAP11A, PLEKHG5, ARHGEF7, DOCK3, ARHGEF11, ARHGEF10L, CDC42EP3, FARP2, FAM13B, RHOU, PAK3, ARHGAP23, ARHGEF3, DOCK4, PIK3R1, PAK6, IQGAP3, OPHN1, LIMK1, ARHGAP1, ARHGEF4

Column: 12964_2025_2649_MOESM16_ESM.xlsx-WCGNA_modules-Unnamed_2
Genes (56): PLEKHG1, ARHGAP30, STARD8, ARHGAP12, ARAP1, CDC42SE2, ARHGEF16, TAGAP, ARHGAP10, IQGAP2, RHOA, FGD3, ARAP2, RHOH, LPAR5, ARHGAP9, FGD5, ARHGEF40, WIPF1, ARHGAP18, STARD13, GMIP, SPATA13, ARHGEF18, ARHGAP31, VAMP3, ARHGEF1, DOCK1, ARHGAP6, PREX1, VAV1, ARHGAP4, ARHGDIB, VAV3, DOCK9, DOCK2, ARHGEF6, CDC42SE1, DOCK8, IQGAP1, LPAR6, ARHGEF26, RAC2, RHOC, PLEKHG4B, ARHGAP24, WASF1, ARHGAP15, ITSN2, PAK4, DOCK6, FGD2, RHOJ, RHOG, PLEKHG2, ARHGAP25

Column: 12964_2025_2649_MOESM16_ESM.xlsx-WCGNA_modules-Unnamed_3
Genes (56): CDC42BPB, RAC1, RHOF, PARD3, ARHGAP39, ARHGAP32, RND3, PARD6B, ARHGAP26, ARHGEF28, RHOBTB2, XIAP, ARHGAP44, AGAP4, WAS, RALBP1, PAK5, CDC42EP4, OBSCN, ARHGAP5, DOCK7, RND2, RND1, PLEKHG6, RAC3, RHOD, ARHGAP35, CDC42EP2, RHOQ, CDC42BPA, ARHGDIA, ARHGEF2, ARHGAP28, SOS1, RHOV, ARHGDIG, PARD6A, PAK1, RHOBTB1, ALS2, ARHGEF38, SRGAP1, CDC42BPG, ROCK2, ITSN1, PAK2, RHOB, ARHGEF12, ARHGEF25, CHN1, DOCK11, ARHGEF39, ARHGAP17, CDC42, SRGAP2, TIAM2

Column: 12964_2025_2649_MOESM16_ESM.xlsx-WCGNA_modules-DATASET_GSE62564_SEQC
Genes (51): RAC2, ARAP1, ARHGEF18, SPATA13, RHOB, GMIP, FGD3, DOCK1, RHOF, IQGAP2, LPAR5, PREX1, ITSN2, FGD5, RHOG, TAGAP, DOCK8, VAV1, ARHGAP30, ARHGEF26, ARHGAP9, ARHGAP10, VAV3, ARHGEF16, ARHGDIG, ARHGEF1, DOCK9, ARHGAP6, ARHGAP31, ARHGAP18, PARD6B, RHOC, CDC42SE1, ARHGEF6, RHOH, DOCK6, ARHGAP15, ARHGAP17, ARHGAP4, DOCK2, CDC42SE2, ARAP2, STARD8, ARHGEF40, ARHGAP25, PLEKHG1, ARHGAP24, STARD13, IQGAP1, LPAR6, RHOJ

Column: 12964_2025_2649_MOESM16_ESM.xlsx-WCGNA_modules-Unnamed_6
Genes (24): ARHGDIA, ARHGAP33, ARHGEF38, SYDE1, CDC42EP1, SH3BP1, TRIO, ROCK1, IQGAP3, ARHGEF15, SOS1, PAK4, ARHGAP27, SRGAP3, ARHGEF2, PLEKHG6, TIAM1, CDC42EP2, CDC42EP5, WAS, FGD2, ARHGEF39, ROCK2, FGD1

Column: 12964_2025_2649_MOESM16_ESM.xlsx-WCGNA_modules-Unnamed_7
Genes (56): MCF2L, LIMK1, RALBP1, PLEKHG5, ARHGAP35, ITSN1, FAM13B, RND2, MYO9A, ARHGAP28, SRGAP1, VAMP3, ARHGEF11, RHOA, TIAM2, CDC42EP4, CDC42BPB, FGD6, ARHGAP39, DOCK11, WASL, XIAP, ARHGEF10L, ARHGAP21, RAPGEF5, AGAP4, ALS2, ARHGEF37, ARHGAP12, ARHGAP26, PIK3R1, PAK3, PARD6B, ARHGEF3, OPHN1, CDC42BPA, DOCK4, ARHGAP1, ARHGEF12, ARHGEF7, ARHGAP23, CHN1, DOCK7, ARHGAP22, PARD3B, PAK1, WASF1, DOCK3, PAK6, DLC1, FARP2, ARHGEF25, OBSCN, ARHGDIG, PAK5, PAK2

Column: 12964_2025_2649_MOESM16_ESM.xlsx-WCGNA_modules-Unnamed_8
Genes (22): RND3, RHOU, RND1, RAC1, RHOQ, DEPDC1, ECT2, DEPDC1B, ARHGAP44, CDC42, RACGAP1, PARD6A, PLEKHG4B, ARHGEF28, RAC3, RHOV, RHOD, SRGAP2, RHOBTB1, ARHGEF4, ARHGAP11A, CDC42EP3

Column: 12964_2025_2649_MOESM16_ESM.xlsx-WCGNA_modules-DATASET_TARGET
Genes (70): WIPF1, SPATA13, ARHGAP15, RAC2, FGD3, ARHGEF18, CDC42SE1, IQGAP2, CDC42, DOCK1, STARD8, RAPGEF5, ARHGEF6, TRIO, ARHGAP18, ARHGAP9, ARHGAP17, TAGAP, RHOH, DOCK8, RHOG, VAV3, RHOJ, DOCK2, RAC1, ARHGEF3, ARHGAP33, GMIP, RHOF, ARHGAP4, ARHGAP30, ARHGEF40, DOCK9, SRGAP3, IQGAP1, FGD1, ARHGAP12, CDC42SE2, ARHGAP24, CDC42EP1, WASF1, PAK5, FGD2, ARHGEF26, ARHGEF15, DOCK6, STARD13, ARHGAP6, RHOA, RHOB, ARHGAP1, VAV1, ARAP2, CDC42EP5, ARHGDIB, ROCK1, FAM13B, SYDE1, RHOC, ARHGEF25, ITSN2, PARD3B, ARHGAP25, DOCK11, FGD5, ARAP1, ARHGEF1, OBSCN, ARHGAP10, PREX1

Column: 12964_2025_2649_MOESM16_ESM.xlsx-WCGNA_modules-Unnamed_11
Genes (56): RHOQ, PARD6A, ARHGEF2, PLEKHG2, ARHGAP21, PARD6B, DLC1, ARHGDIA, RHOV, CDC42EP2, PAK4, DOCK4, ARHGDIG, CDC42BPA, ARHGAP22, CDC42BPB, RHOBTB1, ARHGAP28, ARHGAP44, ARHGEF4, FGD6, CDC42EP4, SH3BP1, RND2, RND1, ARHGEF10L, AGAP4, FARP2, WASL, SRGAP1, TIAM2, MYO9A, PLEKHG6, PAK3, RND3, RAC3, PIK3R1, ROCK2, CDC42BPG, ARHGEF12, MCF2L, DOCK7, ARHGEF38, PLEKHG5, RHOU, RHOD, OPHN1, ARHGEF11, ALS2, ARHGAP26, ITSN1, ARHGAP32, ARHGAP35, ARHGEF28, PAK1, CDC42EP3

Column: 12964_2025_2649_MOESM16_ESM.xlsx-WCGNA_modules-Unnamed_12
Genes (16): PAK2, ECT2, DEPDC1, DEPDC1B, ARHGEF39, WASF1, CHN1, ARHGEF37, PLEKHG4B, SOS1, RACGAP1, IQGAP3, TIAM1, ARHGAP27, PAK6, ARHGAP11A

Column: 12964_2025_2649_MOESM16_ESM.xlsx-Rho_Gene_JACCARD_groups-DATASET_GSE45547_KOCAK
Genes (51): ARHGEF3, DLC1, ARHGEF7, ARHGEF10L, PAK5, ARHGAP32, FARP2, SOS1, XIAP, PARD3, RHOQ, DOCK7, ALS2, DOCK11, TIAM2, RND3, CDC42BPB, PIK3R1, RHOBTB1, OBSCN, RHOU, DOCK4, PAK2, AGAP4, OPHN1, RAPGEF5, ARHGAP22, ARHGEF2, FGD6, RAC1, ARHGAP5, ITSN1, PLEKHG5, SRGAP1, CDC42, MCF2L, ARHGEF11, ARHGAP23, ARHGEF12, FAM13B, ARHGAP28, ARHGEF37, DOCK3, PAK3, MYO9A, RALBP1, ARHGEF28, ARHGAP21, ROCK2, CDC42BPA, ARHGAP44

Column: 12964_2025_2649_MOESM16_ESM.xlsx-Rho_Gene_JACCARD_groups-Unnamed_1
Genes (47): DOCK1, FGD5, FGD2, STARD8, TAGAP, ARHGAP10, PLEKHG1, ARHGEF18, ARHGDIB, ARHGAP9, RHOG, ARHGEF6, RHOH, ARHGEF40, ARHGAP30, DOCK8, ARHGAP25, LPAR5, ARHGEF1, VAV1, RAC2, ARHGAP6, STARD13, FGD3, RHOC, PREX1, IQGAP1, PLEKHG2, LPAR6, ARAP2, ARHGAP15, ARHGAP18, ARHGEF16, ARHGAP4, WIPF1, RHOJ, IQGAP2, ARHGAP31, ARHGAP24, VAV3, ARAP1, DOCK2, DOCK6, CDC42SE1, RHOA, GMIP, ARHGEF26

Column: 12964_2025_2649_MOESM16_ESM.xlsx-Rho_Gene_JACCARD_groups-Unnamed_2
Genes (12): TIAM1, TRIO, ARHGAP27, ARHGAP33, SH3BP1, ROCK1, CDC42EP1, SYDE1, SRGAP3, CDC42EP5, ARHGEF15, FGD1

Column: 12964_2025_2649_MOESM16_ESM.xlsx-Rho_Gene_JACCARD_groups-DATASET_GSE62564_SEQC
Genes (32): ARHGAP9, ARHGAP6, FGD5, IQGAP1, DOCK6, ARHGAP10, PREX1, DOCK1, TAGAP, ARHGAP30, ARHGEF16, FGD3, ARHGAP24, IQGAP2, ARHGAP25, STARD8, DOCK2, ARHGAP4, ARHGEF26, ARHGDIB, DOCK8, ARHGAP15, ARHGEF40, ARHGEF6, ARHGAP31, STARD13, VAV1, PLEKHG1, LPAR5, ARAP2, DOCK9, ARHGAP18

Column: 12964_2025_2649_MOESM16_ESM.xlsx-Rho_Gene_JACCARD_groups-Unnamed_5
Genes (39): ARHGEF3, FGD6, WASL, ALS2, SRGAP1, CDC42BPA, ARHGEF10L, CDC42EP4, OPHN1, PLEKHG5, FAM13B, FARP2, ITSN1, ARHGEF25, ARHGAP28, ARHGAP22, ARHGAP26, PAK2, DLC1, RAPGEF5, PAK1, CDC42BPB, DOCK7, ARHGEF37, XIAP, DOCK3, PAK3, RALBP1, TIAM2, ARHGEF7, MCF2L, LIMK1, ARHGAP39, DOCK4, ARHGAP23, ARHGEF12, MYO9A, ARHGAP21, ARHGEF11

Column: 12964_2025_2649_MOESM16_ESM.xlsx-Rho_Gene_JACCARD_groups-Unnamed_6
Genes (13): RHOD, PLEKHG4B, RHOV, RACGAP1, CDC42, ARHGAP11A, RND1, DEPDC1, CDC42EP3, RAC3, RHOBTB1, DEPDC1B, ECT2

Column: 12964_2025_2649_MOESM16_ESM.xlsx-Rho_Gene_JACCARD_groups-DATASET_TARGET
Genes (28): ITSN2, ARHGAP10, CDC42, IQGAP2, STARD13, ARHGAP17, ROCK1, RHOA, SPATA13, FGD5, RHOC, STARD8, RHOB, ARHGAP24, ARHGEF3, DOCK11, CDC42SE1, DOCK9, ARHGAP18, PARD3B, ARHGEF26, ARAP1, ARHGEF40, DOCK1, ARHGAP1, IQGAP1, RAC1, RHOJ

Column: 12964_2025_2649_MOESM16_ESM.xlsx-Rho_Gene_JACCARD_groups-Unnamed_9
Genes (31): VAV1, CDC42EP5, CDC42EP1, RHOF, ARHGDIB, DOCK6, ARHGEF6, ARHGAP25, RAC2, WIPF1, PREX1, ARHGEF15, ARHGAP15, ARAP2, ARHGAP6, VAV3, RHOH, GMIP, CDC42SE2, TAGAP, ARHGEF18, SYDE1, FGD2, RHOG, ARHGAP4, DOCK2, ARHGAP30, ARHGAP9, DOCK8, FGD3, ARHGEF1

Column: 12964_2025_2649_MOESM16_ESM.xlsx-Rho_Gene_JACCARD_groups-Unnamed_10
Genes (27): PAK3, ARHGAP26, MYO9A, ITSN1, ARHGAP35, DOCK7, CDC42EP4, RHOBTB1, DOCK4, TIAM2, SRGAP1, ARHGAP21, RND2, ARHGAP28, PIK3R1, OPHN1, ARHGEF12, ROCK2, FGD6, ALS2, PAK1, RHOQ, WASL, CDC42BPB, RND3, DLC1, ARHGEF11

Column: 12964_2025_2649_MOESM16_ESM.xlsx-Rho_METAGROUPS-METAGROUP_1
Genes (41): ARHGEF10L, OPHN1, ALS2, TIAM2, PAK3, ARHGEF7, DOCK3, RALBP1, ARHGAP22, FARP2, FGD6, PIK3R1, DLC1, RHOQ, PAK1, MCF2L, RND3, ARHGEF3, FAM13B, ARHGAP28, ARHGEF12, SRGAP1, RHOBTB1, CDC42BPB, CDC42EP4, ARHGEF37, ITSN1, MYO9A, DOCK7, PAK2, XIAP, ROCK2, ARHGEF11, RAPGEF5, ARHGAP26, DOCK4, ARHGAP21, WASL, PLEKHG5, ARHGAP23, CDC42BPA

Column: 12964_2025_2649_MOESM16_ESM.xlsx-Rho_METAGROUPS-METAGROUP_2
Genes (37): DOCK6, ARHGAP15, ARHGDIB, ARHGEF6, ARHGAP18, LPAR5, IQGAP2, ARHGAP10, DOCK2, STARD13, ARHGEF40, ARHGAP24, ARHGAP6, RHOA, ARHGAP31, RHOC, STARD8, ARHGAP4, ARAP2, DOCK1, ARAP1, CDC42SE1, ARHGAP9, ARHGAP25, VAV1, ARHGAP30, DOCK8, FGD5, RHOJ, PLEKHG1, TAGAP, DOCK9, FGD3, ARHGEF26, PREX1, ARHGEF16, IQGAP1

Column: 12964_2025_2649_MOESM16_ESM.xlsx-Rho_METAGROUPS-METAGROUP_3
Genes (40): ARHGEF26, FGD5, ARHGEF16, GMIP, ARHGAP4, FGD3, STARD13, IQGAP2, ARHGEF40, ARHGAP24, RAC2, ARHGDIB, WIPF1, LPAR5, ARHGAP31, PREX1, ARHGAP9, STARD8, ARAP2, DOCK8, ARHGAP30, DOCK6, ARHGEF18, ARHGAP25, ARHGAP18, FGD2, VAV1, DOCK1, RHOH, DOCK2, IQGAP1, ARHGAP15, ARHGEF1, VAV3, RHOG, ARHGAP10, PLEKHG1, TAGAP, ARHGAP6, ARHGEF6
